Source: Rummagene, which extracts columns of genes from supplementary tables. Genes are given as human symbols even where the study used another organism, and not in the table's order.

Genes (8): CD24, MYC, BMI1, SOX2, PROM1, CD44, LGR5, KLF5
Column: fimmu-16-1714954.nxml-Table_1-Name_of_marker

Genes (7): POLR1A, POU5F1, REC8, PRNP, TRIB3, EPHB2, ZNF217
Column: fimmu-16-1714954.nxml-Table_2-Name_of_marker

Paper: PMC12672550
